Paper: PMC6418038
Gene lists read by software from the paper's tables and supplementary files (Rummagene). Names were converted to human gene symbols, whatever the organism studied; row order is not kept.

Column: Table_5.XLSX-DM_promoters-DM_promoter_genes_in_dataset
Caption: by MYCN and LIMS, as the top upstream regulator based on 81 target molecules (**Supplementary Table S5**)  IPA predicted top upstream regulators based on genes with DM promoters  Click here for additional data file
Genes (81): AARS1, ABCA1, ABCB11, ALCAM, ALDH7A1, ANKS1B, AP1G1, ATP1B1, CACNA1G, CALB1, CCNA1, CDK5, CEMIP2, CKB, COL1A1, CRABP2, CWC25, CXADR, CYB5A, CYTH3, DHCR7, DLG2, ECHDC2, EFNB2, EPO, FGB, FMOD, FOXO1, GADD45A, GJA1, GSR, GYG1, HSP90AB1, INHA, IP6K1, KCND3, KLF6, KRT17, KRT8, LAMB2, MYBL2, MYH7, MYLK, NCOA2, NHERF1, NR4A1, NRF1, NSDHL, NTN1, PARD6B, PGLYRP1, PGRMC1, PKMYT1, PLA2G4A, PMP22, PPP1R3C, PRKCB, PSMB2, PTGER3, PTPN2, RAP1A, RARS1, RBM15, RGS18, RND3, RP2, SGK1, SIAH2, SLC5A5, SMAD6, SMPDL3A, SOCS1, TESK1, TJP1, TLR2, TNNT1, TPD52L1, TPM1, TXN, VHL, XPO1

Column: Table_5.XLSX-DM_sites-DM_site_genes_in_dataset
Genes (290): AARS1, ABCA1, ABCB11, ACE, ACKR3, ACVR2B, ADCY9, AGRN, ANGPT1, ANKH, ANKS1B, AP1G1, APAF1, APBB1, APEX1, ARID5B, ARRB2, ATP1B1, ATP2B1, BATF, BAX, BDNF, BICD1, BMP5, BMPR1B, BNIP3L, BOP1, BTG2, CACNA1D, CACNA1G, CALCR, CAP2, CAV1, CCDC80, CCNA1, CCNA2, CCND2, CDC42BPA, CDC42EP4, CDC45, CDH2, CDK18, CDK5, CFB, CKB, CLDN1, CLDN7, CLSTN2, CRHR1, CRLF1, CRNKL1, CTPS1, CWC25, CXADR, CXXC5, CYB5A, CYP26B1, CYP4B1, CYTH3, DBN1, DCAF6, DCPH1, DDX17, DHCR7, DLG2, DMTN, DSCAM, DYRK2, ECHDC2, EFNB2, EGR2, EPO, ERBB2, ERF, ESR2, FABP3, FAM162A, FBLN2, FGB, FOSL2, FOXO1, FOXO3, G6PD, GAD2, GADD45A, GATA4, GCLC, GCSH, GHRHR, GIPC2, GJA1, GLI2, GNE, GPC1, GPD2, GPSM2, GPX1, GRIA1, GRIP1, GSR, HDAC11, HDAC4, HDAC5, HIF1A, HMGCS1, HSD17B1, HSP90AB1, HSP90B1, HSPA5, HSPA9, HSPB8, HTR5A, HTRA1, IL1R1, INPP5K, IP6K1, IPO4, IQGAP1, IRF1, ITGA1, ITGB2, ITIH4, JAG1, JAK2, KCND3, KCNN2, KDR, KIT, KRT8, L1CAM, LOXL4, LPCAT2, MAK, MAPK14, MBP, MCM2, MCM3, MCM6, MLH1, MMP13, MMP2, MTMR4, MTTP, MX1, MXD1, MYBL1, MYBL2, MYH7, MYLK, NCAM1, NCOA2, NCOA3, NELL2, NET1, NFATC3, NFE2L2, NHERF1, NOS1, NPY1R, NR1H3, NR2C1, NR4A1, NR5A2, NRF1, NRIP1, NRP2, NTN1, NTRK3, NXPH1, OGDH, OGN, OTOF, OXCT1, P4HB, PAM, PAPSS2, PARD6B, PARP1, PDE4B, PDGFB, PFKL, PGRMC1, PIK3R2, PIK3R3, PITPNA, PKMYT1, PLA2G10, PLA2G4A, PMP22, POLA1, POU1F1, PPL, PPP1R3C, PPP1R9B, PPP2R2C, PPP3CA, PPP3R1, PRKCB, PRKCD, PROM1, PRPS1, PSMB2, PTGER2, PTGIS, PTPN13, PTPN2, PTPN5, PTPRN, PVALB, RAP1A, RARA, RARB, RARS1, RASGRP2, RCL1, RDH10, RER1, RETREG3, RGS1, RGS18, RND1, RPN2, RUNX2, SATB1, SBF1, SBK1, SDC2, SELP, SEMA3B, SEMA3F, SEZ6, SFRP1, SFXN5, SGK1, SIAH2, SLC24A3, SLC5A5, SLC7A8, SLC8A1, SLCO2B1, SMAD9, SMPDL3A, SNAP25, SNED1, SOCS1, SOX5, SRC, SSR2, STK32B, STX3, SYK, SYP, SYT11, SYT3, TARDBP, TESK1, TGFBR1, TGFBR2, TGFBR3, THRA, THRB, TIAM1, TIMM13, TJP1, TLR2, TMF1, TNNT2, TP63, TPD52, TPD52L1, TPM1, TRAF3, TRHDE, TRIM25, TSPAN5, TUBG1, TXN, UBL3, VAPA, VIPR1, VPS11, VWF, WNT5B, WNT7B, WRAP73, XPA, XPO1, YWHAH, ZBTB20, ZNF148
